Paper: PMC10883546
Gene lists read by software from the paper's tables and supplementary files (Rummagene). Names were converted to human gene symbols, whatever the organism studied; row order is not kept.

Column: pgen.1011137.s012.xlsx-Sheet1-Unnamed_5
Genes (13): ADA, D2HGDH, FST, GBP3, GSTO1, KIF3C, MAEL, NXF2, OAT, RAB26, SCP2, SHD, TRH
